Paper: PMC6495377
Gene lists read by software from the paper's tables and supplementary files (Rummagene). Names were converted to human gene symbols, whatever the organism studied; row order is not kept.

Column: mBio.00674-19-st001.xlsx-Sheet1-Feature_ID
Genes (540): ABCC11, ABHD11, ACACB, ACRV1, ADAMTSL2, ADCY1, ADM5, ADORA2B, ADRA2B, AIF1L, AKAP1, AKAP19, AKAP5, ALOX12, ANKLE1, ANKRD33B, ANKRD9, ANO1, ANO2, APLN, AQP11, ARHGAP30, ARRB2, AS3MT, ASB16, ASCL2, ASF1B, ASIC2, ATG9B, ATP1A4, ATP8A1, AXDND1, B3GNT4, B3GNT7, B4GALNT1, B4GALNT3, BCL2L11, BCL6B, BCOR, BEND3, BHMT, BICDL1, BICDL2, BLID, BMP3, BMP8B, BRI3BP, BTBD18, C1QL1, C2CD4B, C2CD4C, C6orf136, CA3, CABLES2, CAMK2B, CAMK2N2, CAND2, CARHSP1, CASP2, CATSPERT, CBLN1, CBX2, CBY3, CCDC181, CCND3, CCNE1, CCNE2, CD83, CDC25A, CDCA7, CDH18, CDK2, CDK5R1, CDT1, CEBPA, CENPV, CFAP184, CFAP210, CFAP91, CGAS, CHAF1B, CHDH, CHGA, CHRNA5, CHST6, CIDEB, CLCNKB, CLDN23, CLN6, CMPK2, CNIH2, CNKSR1, CNTNAP2, COCH, COL9A3, CPLX1, CRACR2B, CRHBP, CRYBA1, CSF3R, CSPG5, CTAGE8, CTAGE9, CTSV, CXXC4, CYP2B6, CYP2W1, CYP46A1, CYSLTR1, DBP, DCTPP1, DERL3, DGKB, DIRAS2, DKKL1, DLK1, DLX1, DLX2, DNAJB13, DNAJC9, DOCK8, DONSON, DRAXIN, DRC12, DSCAM, DUSP28, DYNLL2, DYNLRB2, EAF2, EDA, EEPD1, EFCAB3, EFNA5, EIF2S3B, ELAVL2, ELF4, ELL3, EMILIN3, ENTREP1, ERBB4, ERG, ERVMER34-1, ESRP2, EZH2, FADS1, FAM111B, FAM161A, FAM171A2, FAM186B, FAM221A, FAM222A, FAM53A, FAM81A, FANCA, FANCE, FGFR3, FLT4, FOXRED2, FPGT-TNNI3K, FRMPD3, FSCN3, FZD5, FZD8, FZD9, GABRB3, GARIN1A, GATA3, GATA4, GCSAM, GDF1, GFI1, GHRL, GINS2, GJC1, GKN2, GLDN, GLI2, GLI3, GMNN, GNAZ, GOLGA8Q, GOLGA8S, GPC3, GPHA2, GPR156, GPR27, GPR3, GPR35, GPR4, GPRC5B, GPRIN1, GRB7, GRIN2D, GRM2, GRM8, GSC, GTPBP3, H2BC14, H2BC17, H2BC3, H3-7, H3C15, H4C15, H4C6, HAND2, HAS3, HBA1, HBA2, HCN3, HCST, HELLS, HES1, HES2, HES4, HES6, HEY1, HGH1, HMCES, HMSD, HOXB9, HOXC12, HOXC13, HOXC5, HOXD1, HOXD3, HPCA, HPDL, ICOSLG, ID4, IFI27, IFI30, IGSF9, IKZF3, IL12RB1, IL12RB2, IL17RB, IL18, ILDR2, IMPA2, INKA2, IQCC, IQCN, IQUB, IRX3, ITIH4, ITPKA, ITPRIPL1, KCNAB3, KCNE3, KCNH2, KCNH4, KCNK5, KCNMB3, KCNN1, KCTD14, KCTD4, KEL, KHK, KIF26A, KIF6, KIT, KL, KLF1, KLF11, KLF16, KLHL23, KLK14, KLRD1, KLRK1, KREMEN2, KSR2, L2HGDH, LAG3, LBX2, LEF1, LGR5, LHX2, LHX6, LMNB1, LMO3, LMTK3, LONRF1, LRFN1, LRRC10B, LRRC20, LRRC24, LRRC73, LRRTM1, LYPD5, LZTS1, MAFA, MAK, MAN1C1, MAOB, MAP3K21, MAP6D1, MARCKSL1, MATK, MATN1, MBOAT1, MCM2, MCM3, MCM4, MCM5, MCM7, MESP1, MEX3D, MSH2, MSH6, MSI1, MST1R, MTCL1, MUC6, MYO19, MYZAP, N4BP3, NASP, NDUFC2-KCTD14, NECAB3, NFATC1, NHSL3, NKPD1, NOTCH1, NPAS4, NPIPA3, NPIPA8, NPIPB6, NPNT, NPTX2, NPY4R, NR3C2, NR6A1, NRARP, NRG4, NUDT8, OGDHL, OR2H2, ORC1, OSBPL7, OTX1, OXER1, PACSIN3, PAQR4, PAQR8, PARD6G, PARP16, PASK, PCDHA3, PCDHGB4, PDXP, PEG3, PER3, PGA4, PHLPP1, PHYHIPL, PIDD1, PIK3AP1, PITX3, PKD1L1, PKD1L2, PKN3, PLCB2, PLCXD1, PLCXD2, PLEKHH3, PLIN4, PNPLA5, POC1B-GALNT4, POLE, POLE2, PON3, PPARGC1B, PRDM13, PRIMA1, PROCA1, PROK2, PRR18, PRRG4, PRRT4, PRSS27, PTCHD1, PTGES3L-AARSD1, RAD9A, RADIL, RASA4B, RASD1, RASL11B, RBM11, RBM38, RBPMS2, REEP1, REP15, REPS2, RGMA, RHBDL3, RHOV, RIBC2, RIMBP3C, RNF157, RNF224, RPL3L, RPP25, RPRML, RPS6KA1, RTN4R, RUSC1, SAC3D1, SAMD1, SCIMP, SEMA3G, SEPTIN3, SEPTIN5, SERPINF2, SFMBT1, SFN, SH2B2, SIPA1, SIX2, SKIDA1, SLBP, SLC12A1, SLC16A10, SLC17A7, SLC19A1, SLC22A14, SLC25A29, SLC27A2, SLC32A1, SLC46A1, SLC46A2, SLC6A17, SLC6A4, SLC6A5, SLC7A3, SLC7A4, SLCO2B1, SLFN13, SLFNL1, SMAD6, SMIM1, SNTG2, SOBP, SORCS3, SOX12, SP6, SPATA33, SPIRE2, SPMAP2L, SPSB4, SPTB, ST3GAL6, ST8SIA2, STK31, STON2, STOX1, STRIP2, STYK1, SYCP2, SYT3, TAF7L, TBXA2R, TCAP, TCHH, TEX15, TFR2, THEMIS2, TIGD3, TINCR, TIPE3, TIPIN, TLCD4, TMC3, TMC4, TMC5, TMEM121, TMEM132E, TMEM139, TMEM169, TMEM191C, TMEM200B, TMEM200C, TMEM201, TMEM238, TMEM240, TMEM52, TMEM74, TMEM74B, TNXB, TOE1, TONSL, TP73, TPPP, TRIM47, TRIM6-TRIM34, TRPC3, TRPV1, TSEN54, TSPAN15, TSSK1B, TTC36, TTC6, TTC7A, TTPA, TULP1, TULP2, TYMS, TYRO3, UCP3, UGT8, UHRF1, UNG, USP1, VASH2, VWA5B2, WDR76, WEE1, WNT9A, XCL1, XRCC3, XYLB, ZBTB42, ZDHHC11, ZDHHC14, ZFP36L2, ZFP42, ZMYND19, ZNF114, ZNF214, ZNF296, ZNF367, ZNF385C, ZNF418, ZNF488, ZNF534, ZNF541, ZNF704, ZNF774, ZNF836, ZNF860, ZNF878

Column: mBio.00674-19-st003.xlsx-All_proteins-Description
Genes (534): ABCD3, ABCF2, ACSBG1, ACTA2, ACTB, ACTBL2, ACTG1, ACTL6A, ACTN1, ACTN2, ACTN4, ACTR1A, ACTR2, ACTR3, AHNAK, ALDH1A1, ANPEP, ANXA2, AP2A1, AP2A2, AP2B1, AP2M1, APP, ARF4, ARFGEF2, ARHGAP10, ARPC1B, ARPC2, ARPC3, ARPC4, ARPC5, ARPC5L, ASPH, ATAD3C, ATP1A1, ATP2A2, ATP5F1A, ATP5F1B, ATP5F1C, ATP5PO, BAG2, BANF1, BCAR1, BCAR3, CALD1, CALM3, CALU, CAPZA1, CAPZA2, CAPZB, CAV1, CAVIN1, CCDC154, CCDC73, CCDC80, CCN1, CCN2, CCT7, CCT8, CD109, CENPV, CFAP20, CFL1, CGAS, CHMP7, CHRNB4, CKAP4, CLTC, CMAS, CNTLN, COG3, COL15A1, COL1A1, COL1A2, COL5A1, COL5A2, COL5A3, COL6A1, COL6A2, COL6A3, COL8A1, CORO1C, CORO2B, CPSF4, CPSF6, CSNK1A1, CSTB, CTNNA1, CTNNB1, CTSK, DAPK3, DCD, DCTN2, DDB1, DDIT4L, DDOST, DDX1, DDX17, DDX18, DDX28, DDX3X, DDX41, DDX5, DIMT1, DLST, DNAJA2, DNAJB11, DNAJC13, DPYSL2, DSTN, DYNLL1, E2F3, E2F4, E2F6, EEF1D, EEF2, EFS, EHD1, EHD2, EHD4, EIF2B1, EIF2S1, EIF2S2, EIF2S3B, EIF3I, EIF4A1, EIF4A3, EIF6, ELAVL1, EPB41, EPB41L2, EPB41L3, EPB41L5, EPPK1, ERH, ERLIN1, ERLIN2, FARP1, FARSA, FBL, FBLN2, FBXO30, FCF1, FIP1L1, FLII, FLNA, FLNC, FLOT1, FLOT2, FMNL2, FN1, FRK, GCC2, GFPT1, GJA1, GLYR1, GNAI2, GNB1, GNL3, GPNMB, GRWD1, H1-0, H1-1, H1-2, H1-3, H1-4, H1-5, H2AC14, H2AZ2, H2BC21, H3-3A, H3C1, H3C15, H4C1, HADHA, HADHB, HLA-A, HLA-C, HNRNPA0, HNRNPA1, HNRNPA2B1, HNRNPA3, HNRNPAB, HNRNPC, HNRNPD, HNRNPH1, HNRNPK, HNRNPM, HNRNPR, HNRNPU, HNRNPUL1, HP1BP3, HSP90AB1, HSPA1B, HSPA2, HSPA5, HSPA6, HSPA8, HSPA9, HSPB1, HSPD1, IKBIP, ILF2, ILF3, IMMT, IPO7, IQGAP1, IQGAP3, KDELR1, KHDRBS3, KIF2A, KIF3B, KIF5B, KIFAP3, KNL1, KPNB1, KRT18, KTN1, LAMA2, LAMC1, LASP1, LEMD2, LGALS1, LIMCH1, LLGL1, LLPH, LMNA, LMO7, LOX, LOXL2, LOXL3, LRRFIP2, LUC7L, LUC7L2, LZTS3, MACROH2A1, MAD1L1, MAGED2, MAML2, MAP1A, MAP4, MARK4, MATN2, MFAP4, MME, MOGS, MPRIP, MRPL22, MTCL1, MTDH, MVP, MXRA5, MYADM, MYH10, MYH11, MYH14, MYH9, MYL1, MYL12A, MYL12B, MYL6, MYL9, MYLK, MYO18A, MYO1B, MYO1C, MYO1D, MYO1E, MYO5A, MYO6, MYOF, NAGPA, NAP1L1, NAPG, NAT10, NES, NEXN, NID2, NIFK, NLK, NMT1, NPM1, NR4A2, NRG1, NSUN2, NT5E, NUCLEOLIN, NUDT21, P4HB, PABPC1, PABPC4, PALLD, PALM2AKAP2, PAWR, PCBP1, PCBP2, PCOLCE, PDCD4, PDCD6, PDCD6IP, PDLIM7, PEF1, PES1, PEX14, PFKP, PHGDH, PKM, PLAT, PLBD2, PLCD3, PLEC, PNN, POLDIP3, PPP1CA, PPP1CB, PPP1CC, PPP1R12A, PRDM1, PRDX1, PRKCD, PRPF31, PRPS1, PRSS23, PSIP1, PTBP1, PTPN13, PXDN, RAB11FIP2, RAB11FIP5, RAB6B, RACK1, RAI14, RALY, RAN, RBBP4, RBM14, RBM39, RBMX, RCC2, RCN2, RIOX1, RNGTT, RNH1, RPA1, RPA2, RPL10, RPL10A, RPL11, RPL12, RPL13, RPL13A, RPL14, RPL15, RPL17, RPL18, RPL18A, RPL19, RPL21, RPL22, RPL22L1, RPL23, RPL23A, RPL24, RPL26, RPL27, RPL27A, RPL29, RPL3, RPL30, RPL31, RPL32, RPL34, RPL35, RPL35A, RPL36A, RPL36AL, RPL37A, RPL38, RPL4, RPL6, RPL7, RPL7A, RPL8, RPL9, RPLP0, RPLP1, RPLP2, RPN1, RPN2, RPS10, RPS11, RPS12, RPS13, RPS14, RPS15, RPS15A, RPS16, RPS17, RPS18, RPS19, RPS2, RPS20, RPS23, RPS24, RPS25, RPS26, RPS27A, RPS3, RPS3A, RPS4X, RPS4Y1, RPS4Y2, RPS5, RPS6, RPS7, RPS8, RPS9, RPSA, RRBP1, RRP1, RSL1D1, RTCB, RUVBL1, RUVBL2, S100A13, S100A9, SACK1G, SAMM50, SAP18, SART1, SDF2L1, SEC61A1, SERBP1, SERPINB2, SERPINE1, SERPINE2, SERPINH1, SF3A1, SF3B1, SF3B2, SF3B3, SFRP1, SGPL1, SIPA1L1, SKP1, SLC25A3, SLC25A5, SLC25A6, SLIT2, SLIT3, SMARCE1, SMTN, SNRPD3, SNX18, SNX9, SON, SPECC1L, SPTAN1, SPTB, SPTBN1, SRP14, SRP72, SSB, SSBP1, SSR3, STAT3, STOM, STOML2, STT3A, SULF1, SUN2, SURF4, SVIL, SYNCRIP, SYNE1, SYNPO2, TAF15, TBC1D2, TBL2, TFDP1, TFDP3, TFPI2, TGFBI, TGM2, THSD4, THY1, TIMP3, TINAGL1, TJP1, TLN1, TMEM43, TMOD1, TMOD2, TMOD3, TMPRSS11F, TNC, TP53BP1, TPM1, TPM3, TPM4, TRAM1, TRIM21, TRIOBP, TRPS1, TRRAP, TSG101, TSHZ1, TSR1, TUBA1A, TUBA1B, TUBB, TUBB2A, TUBB3, TUBB4B, TUBB6, U2AF2, UGDH, VCL, VCP, VDAC1, VDAC2, VIM, WNT5A, XRCC5, XRCC6, YBX1, YBX3, YWHAG, YWHAQ, YWHAZ, ZBTB14, ZFP91, ZNF148, ZNF276

Column: mBio.00674-19-st003.xlsx-Human_proteins-Description
Genes (533): ABCD3, ABCF2, ACSBG1, ACTA2, ACTB, ACTBL2, ACTG1, ACTL6A, ACTN1, ACTN2, ACTN4, ACTR1A, ACTR2, ACTR3, AHNAK, ALDH1A1, ANPEP, ANXA2, AP2A1, AP2A2, AP2B1, AP2M1, APP, ARF4, ARFGEF2, ARHGAP10, ARPC1B, ARPC2, ARPC3, ARPC4, ARPC5, ARPC5L, ASPH, ATAD3C, ATP1A1, ATP2A2, ATP5F1A, ATP5F1B, ATP5F1C, ATP5PO, BAG2, BANF1, BCAR1, BCAR3, CALD1, CALM3, CALU, CAPZA1, CAPZA2, CAPZB, CAV1, CAVIN1, CCDC154, CCDC73, CCDC80, CCN1, CCN2, CCT7, CCT8, CD109, CENPV, CFAP20, CFL1, CGAS, CHMP7, CHRNB4, CKAP4, CLTC, CMAS, CNTLN, COG3, COL15A1, COL1A1, COL1A2, COL5A1, COL5A2, COL5A3, COL6A1, COL6A2, COL6A3, COL8A1, CORO1C, CORO2B, CPSF4, CPSF6, CSNK1A1, CSTB, CTNNA1, CTNNB1, CTSK, DAPK3, DCD, DCTN2, DDB1, DDIT4L, DDOST, DDX1, DDX17, DDX18, DDX28, DDX3X, DDX41, DDX5, DIMT1, DLST, DNAJA2, DNAJB11, DNAJC13, DPYSL2, DSTN, DYNLL1, E2F3, E2F4, E2F6, EEF1D, EEF2, EFS, EHD1, EHD2, EHD4, EIF2B1, EIF2S1, EIF2S2, EIF2S3B, EIF3I, EIF4A1, EIF4A3, EIF6, ELAVL1, EPB41, EPB41L2, EPB41L3, EPB41L5, EPPK1, ERH, ERLIN1, ERLIN2, FARP1, FARSA, FBL, FBLN2, FBXO30, FCF1, FIP1L1, FLII, FLNA, FLNC, FLOT1, FLOT2, FMNL2, FN1, FRK, GCC2, GFPT1, GJA1, GLYR1, GNAI2, GNB1, GNL3, GPNMB, GRWD1, H1-0, H1-1, H1-2, H1-3, H1-4, H1-5, H2AC14, H2AZ2, H2BC21, H3-3A, H3C1, H3C15, H4C1, HADHA, HADHB, HLA-A, HLA-C, HNRNPA0, HNRNPA1, HNRNPA2B1, HNRNPA3, HNRNPAB, HNRNPC, HNRNPD, HNRNPH1, HNRNPK, HNRNPM, HNRNPR, HNRNPU, HNRNPUL1, HP1BP3, HSP90AB1, HSPA1B, HSPA2, HSPA5, HSPA6, HSPA8, HSPA9, HSPB1, HSPD1, IKBIP, ILF2, ILF3, IMMT, IPO7, IQGAP1, IQGAP3, KDELR1, KHDRBS3, KIF2A, KIF3B, KIF5B, KIFAP3, KNL1, KPNB1, KRT18, KTN1, LAMA2, LAMC1, LASP1, LEMD2, LGALS1, LIMCH1, LLGL1, LLPH, LMNA, LMO7, LOX, LOXL2, LOXL3, LRRFIP2, LUC7L, LUC7L2, LZTS3, MACROH2A1, MAD1L1, MAGED2, MAML2, MAP1A, MAP4, MARK4, MATN2, MFAP4, MME, MOGS, MPRIP, MRPL22, MTCL1, MTDH, MVP, MXRA5, MYADM, MYH10, MYH11, MYH14, MYH9, MYL1, MYL12A, MYL12B, MYL6, MYL9, MYLK, MYO18A, MYO1B, MYO1C, MYO1D, MYO1E, MYO5A, MYO6, MYOF, NAGPA, NAP1L1, NAPG, NAT10, NES, NEXN, NID2, NIFK, NLK, NMT1, NPM1, NR4A2, NRG1, NSUN2, NT5E, NUCLEOLIN, NUDT21, P4HB, PABPC1, PABPC4, PALLD, PALM2AKAP2, PAWR, PCBP1, PCBP2, PCOLCE, PDCD4, PDCD6, PDCD6IP, PDLIM7, PEF1, PES1, PEX14, PFKP, PHGDH, PKM, PLAT, PLBD2, PLCD3, PLEC, PNN, POLDIP3, PPP1CA, PPP1CB, PPP1CC, PPP1R12A, PRDM1, PRDX1, PRKCD, PRPF31, PRPS1, PRSS23, PSIP1, PTBP1, PTPN13, PXDN, RAB11FIP2, RAB11FIP5, RAB6B, RACK1, RAI14, RALY, RAN, RBBP4, RBM14, RBM39, RBMX, RCC2, RCN2, RIOX1, RNH1, RPA1, RPA2, RPL10, RPL10A, RPL11, RPL12, RPL13, RPL13A, RPL14, RPL15, RPL17, RPL18, RPL18A, RPL19, RPL21, RPL22, RPL22L1, RPL23, RPL23A, RPL24, RPL26, RPL27, RPL27A, RPL29, RPL3, RPL30, RPL31, RPL32, RPL34, RPL35, RPL35A, RPL36A, RPL36AL, RPL37A, RPL38, RPL4, RPL6, RPL7, RPL7A, RPL8, RPL9, RPLP0, RPLP1, RPLP2, RPN1, RPN2, RPS10, RPS11, RPS12, RPS13, RPS14, RPS15, RPS15A, RPS16, RPS17, RPS18, RPS19, RPS2, RPS20, RPS23, RPS24, RPS25, RPS26, RPS27A, RPS3, RPS3A, RPS4X, RPS4Y1, RPS4Y2, RPS5, RPS6, RPS7, RPS8, RPS9, RPSA, RRBP1, RRP1, RSL1D1, RTCB, RUVBL1, RUVBL2, S100A13, S100A9, SACK1G, SAMM50, SAP18, SART1, SDF2L1, SEC61A1, SERBP1, SERPINB2, SERPINE1, SERPINE2, SERPINH1, SF3A1, SF3B1, SF3B2, SF3B3, SFRP1, SGPL1, SIPA1L1, SKP1, SLC25A3, SLC25A5, SLC25A6, SLIT2, SLIT3, SMARCE1, SMTN, SNRPD3, SNX18, SNX9, SON, SPECC1L, SPTAN1, SPTB, SPTBN1, SRP14, SRP72, SSB, SSBP1, SSR3, STAT3, STOM, STOML2, STT3A, SULF1, SUN2, SURF4, SVIL, SYNCRIP, SYNE1, SYNPO2, TAF15, TBC1D2, TBL2, TFDP1, TFDP3, TFPI2, TGFBI, TGM2, THSD4, THY1, TIMP3, TINAGL1, TJP1, TLN1, TMEM43, TMOD1, TMOD2, TMOD3, TMPRSS11F, TNC, TP53BP1, TPM1, TPM3, TPM4, TRAM1, TRIM21, TRIOBP, TRPS1, TRRAP, TSG101, TSHZ1, TSR1, TUBA1A, TUBA1B, TUBB, TUBB2A, TUBB3, TUBB4B, TUBB6, U2AF2, UGDH, VCL, VCP, VDAC1, VDAC2, VIM, WNT5A, XRCC5, XRCC6, YBX1, YBX3, YWHAG, YWHAQ, YWHAZ, ZBTB14, ZFP91, ZNF148, ZNF276

Column: mBio.00674-19-st002.xlsx-Sheet1-Gene_Symbol
Genes (31): ARRB2, ASF1B, BCL2L11, CCND3, CCNE1, CDC25A, CDK2, CHRNA5, DCTPP1, DONSON, EZH2, HELLS, KCNH2, LHX2, LMNB1, MCM2, MCM3, MCM4, MCM5, MCM7, MSH2, NASP, NPTX2, POLE, SLBP, TCHH, TIPIN, TYRO3, UNG, USP1, WEE1
